Paper: PMC7693293
Gene lists read by software from the paper's tables and supplementary files (Rummagene). Names were converted to human gene symbols, whatever the organism studied; row order is not kept.

Column: polymers-12-02487.nxml--Sample
Caption: anionic diffusion coefficient (D+, D−) and calculated using Equations (11) and (13), respectively [42,43]. **Table 5**  The transference value and respective percentage of cation/anion of CMC-AC biopolymer filmsCationAC1AC3AC5AC7AC9AC11
Genes (5): ADCY9 ADCY5 ADCY1 ADCY7 ADCY3
